Paper: PMC9978195
Gene lists read by software from the paper's tables and supplementary files (Rummagene). Names were converted to human gene symbols, whatever the organism studied; row order is not kept.

Column: fpsyt-14-1124796.nxml--Gene_localization
Genes (8): ABCB1, CYP1A2, CYP2C19, CYP2D6, CYP3A4, DRD2, GABRB1, SLC18A2
